Paper: PMC4002480 (part 2 of 5)
Gene lists read by software from the paper's tables and supplementary files (Rummagene). Names were converted to human gene symbols, whatever the organism studied; row order is not kept.

Column: pone.0095987.s002.xlsx-WT_ERalpha_E2_Regulated_Genes-Unnamed_8
Genes (2279): A1BG, AAAS, AAMP, AARS2, ABCA7, ABCB6, ABCC10, ABCC9, ABHD10, ABHD11, ABHD14B, ABHD16B, ABHD17B, ABHD4, ABL1, ABL2, ACAD10, ACAD9, ACAP1, ACAP3, ACBD4, ACD, ACLY, ACOT11, ACOT7, ACSF3, ACSM4, ACTA2, ACTC1, ACTG2, ACTR1B, ACVR1B, ACVR2A, ADAMTS1, ADAMTS10, ADAMTS13, ADAMTS2, ADAMTS5, ADAMTS6, ADAMTS7, ADAMTSL1, ADAMTSL4, ADAT3, ADCY2, ADGRA2, ADGRL1, ADM, ADNP2, ADORA2B, ADPRS, ADRA2A, ADRB1, ADRB2, AEBP1, AEBP2, AFAP1, AFTPH, AGBL3, AGER, AGFG2, AGO3, AGRN, AGTR1, AHR, AIP, AKAP17A, AKAP9, AKIP1, AKIRIN1, AKR1A1, AKT1S1, ALDH16A1, ALDOA, ALG10B, ALG12, ALG3, ALKBH6, ALMS1, ALS2, ALX1, AMACR, AMDHD2, AMER1, AMIGO1, AMIGO2, AMMECR1L, AMOT, AMPD2, ANKEF1, ANKRD34A, ANKRD37, ANKRD50, ANKRD52, ANKS3, ANO8, ANTXR2, ANXA1, ANXA6, AP1G2, AP1M1, AP2A1, AP2A2, AP2M1, AP4M1, AP5B1, AP5S1, AP5Z1, APBA3, APBB3, APC, APEH, APEX2, APLP1, APRT, ARAP1, AREG, ARF1, ARHGAP1, ARHGAP12, ARHGAP17, ARHGAP29, ARHGAP31, ARHGDIA, ARHGDIB, ARHGEF1, ARHGEF25, ARHGEF40, ARHGEF5, ARID5B, ARL14, ARL2, ARL4A, ARL4D, ARL5B, ARMC6, ARMCX1, ARMCX2, ARMCX5, ARMCX6, ARPC4, ARR3, ARRDC4, ARSA, ARSJ, ASAP3, ASB1, ASB16, ASL, ASPHD1, ASPHD2, ASPSCR1, ASTE1, ASXL1, ASXL2, ATF3, ATF5, ATF6B, ATF7, ATF7IP, ATG2A, ATL1, ATN1, ATP10A, ATP10D, ATP13A1, ATP1A1, ATP5F1D, ATP8A1, ATXN2, ATXN2L, ATXN7, ATXN7L2, AURKB, AUTS2, AVL9, B3GALNT2, B3GALT2, B3GALT6, B4GALT2, B4GALT7, B9D1, BACH1, BAG2, BAMBI, BARD1, BASP1, BATF3, BAX, BAZ2A, BBC3, BBS12, BCAM, BCAP31, BCAR3, BCKDK, BCL7B, BCS1L, BDNF, BET1L, BHLHE22, BICD1, BICRA, BICRAL, BLID, BMP4, BOK, BRAT1, BRD10, BRD2, BRD4, BRPF1, BRPF3, BSG, BTBD3, BTG1, BTG2, BYSL, C11orf68, C11orf87, C12orf57, C18orf21, C18orf54, C19orf25, C19orf44, C19orf47, C1GALT1, C21orf58, C21orf91, C2CD2L, C2orf42, C2orf69, C3orf38, C3orf52, C5orf46, C6orf136, C6orf141, C6orf47, C8orf48, CABYR, CACNA1A, CACNB1, CAD, CADM4, CALCOCO1, CALCRL, CALHM5, CAMK1, CAMSAP2, CAMTA2, CAPN10, CAPNS1, CARM1, CARMIL2, CASP2, CAVIN2, CAVIN3, CBLB, CBR1, CBR3, CC2D1A, CC2D1B, CCDC106, CCDC112, CCDC117, CCDC120, CCDC121, CCDC137, CCDC142, CCDC181, CCDC186, CCDC190, CCDC22, CCDC57, CCDC61, CCDC71, CCDC71L, CCDC8, CCDC81, CCDC85A, CCDC85B, CCDC89, CCDC9, CCL2, CCN1, CCN2, CCND3, CCNG2, CCNJ, CCNL1, CCNO, CCP110, CCS, CD200, CD274, CD300LG, CD320, CDAN1, CDC14A, CDC37L1, CDC42EP2, CDH10, CDH4, CDH6, CDH8, CDIPT, CDK10, CDK11A, CDK16, CDK5RAP3, CDK6, CDKL5, CDKN1A, CDKN2A, CDKN2B, CDR2, CEBPD, CEMIP2, CENATAC, CENPC, CENPL, CENPM, CENPO, CENPT, CEP152, CEP164, CEP170, CEP170B, CEP295, CEP78, CEP85L, CEP97, CERCAM, CES3, CGAS, CGREF1, CHAMP1, CHD1, CHD4, CHD5, CHERP, CHIC2, CHID1, CHLSN, CHMP6, CHPF2, CHST14, CHST5, CHTF18, CIAO2B, CIAO3, CIC, CILK1, CITED2, CLASRP, CLDN1, CLDN11, CLDN12, CLDN14, CLDN20, CLIP3, CLK2, CLOCK, CLPB, CLSTN3, CMBL, CMTM3, CMTR2, CNKSR3, CNN1, CNN2, CNOT12, CNOT3, CNPPD1, CNPY3, CNRIP1, CNTNAP1, CNTROB, COASY, COBLL1, COG8, COL12A1, COL14A1, COL1A2, COL24A1, COL3A1, COL5A1, COL5A3, COL6A1, COL6A2, COL7A1, COL8A1, COMMD4, COMT, COPE, COPS7A, COQ4, COQ8B, CORO1B, COTL1, CPEB2, CPED1, CPNE1, CPSF1, CPSF4, CPT1C, CPT2, CRAT, CREB1, CREBZF, CRELD1, CRIP2, CROCC, CRYAB, CSKMT, CSNK1G2, CSNK2B, CSPG4, CSTF1, CTAGE1, CTBP1, CTC1, CTH, CTSF, CTTNBP2NL, CTU1, CUL7, CUTA, CWC22, CXCL1, CXCL12, CXCL6, CXCL8, CXXC1, CYB561A3, CYB561D1, CYB5R1, CYB5R3, CYBA, CYBC1, CYC1, CYFIP2, CYP26C1, CYP4F11, CYREN, CYTH2, D2HGDH, DAB2, DACT1, DAGLB, DAPK3, DBF4B, DBN1, DBNL, DCAF1, DCAF15, DCAF17, DCBLD1, DCLK1, DCLRE1B, DCP2, DCUN1D3, DDI2, DDIT3, DDIT4L, DDR1, DDRGK1, DDX11, DDX20, DDX28, DDX31, DDX39A, DDX3X, DDX54, DDX59, DEDD, DEDD2, DENND4B, DEPDC7, DGCR8, DHCR24, DHRS13, DHRS2, DHX30, DHX34, DIO2, DIPK2A, DIRAS3, DISC1, DISP2, DKK1, DKK2, DLC1, DLG4, DMTF1, DMWD, DNAH3, DNAJB12, DNAJB2, DNAJB4, DNAJB9, DNAJC27, DNAJC4, DNAJC6, DNM1, DNM3, DOCK3, DOK1, DOK3, DOP1A, DORIP1, DPH7, DPM2, DPM3, DPP3, DPP7, DPPA3, DRAM1, DRG2, DSE, DSEL, DTX2, DTX3, DTYMK, DUS1L, DUS3L, DUSP11, DUSP14, DUSP16, DUSP4, DUSP6, DVL2, DXO, DYNLL1, DYRK1B, DYRK2, DYRK3, DZIP1L, E2F1, E2F3, E2F4, E2F7, E2F8, EBLN2, ECH1, ECSIT, EDA2R, EDN1, EEF1D, EEF2KMT, EEFSEC, EFEMP2, EFNB2, EGFL7, EGR1, EHD3, EHMT1, EHMT2, EIF2AK3, EIF3G, EIF4EBP1, EIF4G1, ELAC2, ELK1, ELL2, ELOVL1, ELOVL4, EMC10, EML2, EML3, EMP3, ENAM, ENC1, ENTR1, EOMES, EPC2, EPHA5, EPHA7, EPN1, EPOR, EPPIN, ERAL1, ERBB3, ERCC2, EREG, ERF, ERI3, ESM1, ESR1, ESYT1, ETAA1, ETV5, EVA1A, EXO1, EXO5, EXOC8, EXPH5, F2R, F2RL2, FAAP100, FAAP20, FAAP24, FADD, FADS2, FAM110A, FAM110B, FAM111A, FAM111B, FAM117A, FAM120C, FAM131A, FAM171B, FAM174C, FAM186B, FAM193B, FAM222B, FAM3A, FAM53C, FAM76A, FAM76B, FANCB, FANCF, FANCG, FANCM, FAP, FARSA, FAS, FASN, FASTK, FASTKD4, FAT4, FBLN2, FBN2, FBP2, FBRS, FBXL12, FBXL14, FBXL19, FBXL2, FBXL5, FBXO10, FBXO11, FBXO30, FBXO38, FBXO46, FBXO5, FBXW7, FCAR, FCSK, FDXR, FEM1B, FERMT2, FGD1, FGF1, FGF2, FGF20, FGF5, FGFR1OP2, FHIP1B, FHIP2B, FHL3, FICD, FIGN, FILIP1, FILIP1L, FIZ1, FKBP2, FKRP, FLACC1, FLRT2, FLRT3, FMN2, FNIP2, FOS, FOXD1, FOXG1, FOXJ2, FOXN2, FOXRED1, FPGS, FRAS1, FRMD4B, FRMD6, FRS2, FRS3, FSD1, FST, FUOM, FURIN, FXR2, FXYD5, FZD1, FZD2, FZD4, FZD7, FZD8, FZR1, G6PC3, GAA, GAB2, GABBR1, GADD45A, GADD45GIP1, GALE, GALK1, GALNT13, GALNT3, GALNT4, GAMT, GAN, GANAB, GARRE1, GAS1, GASK1B, GBP2, GBP3, GBP5, GCLC, GCNT1, GCSAM, GDF15, GDF6, GDNF, GEMIN4, GET3, GGA1, GGA3, GGT7, GHDC, GIPC1, GLCCI1, GLI2, GLI4, GLMP, GLUL, GLYCTK, GMNC, GMPPB, GNAI1, GNAO1, GNAS, GNE, GOPC, GORAB, GPAA1, GPANK1, GPN2, GPR176, GPR37, GPR85, GPR87, GPR88, GPX1, GRAMD1A, GRAMD2B, GREB1L, GREM2, GRIA4, GRIN2D, GRK6, GRN, GRPR, GSK3A, GSS, GSTK1, GSTZ1, GTF2A1, GTF2B, GTF2E1, GTF2H4, GTF3C5, GTPBP2, GTPBP6, GYS1, H1-2, H2AC6, H2AX, H2BC11, H2BC12, H3C1, H3C4, H3C6, HAND2, HAS2, HAUS7, HBEGF, HBP1, HCFC1, HCFC2, HDAC10, HDAC5, HDAC7, HDAC9, HEATR6, HECA, HECTD3, HEMK1, HEMK2, HERPUD1, HEY1, HFE, HGS, HHEX, HHIP, HHIPL1, HINFP, HIPK3, HIRIP3, HIVEP1, HIVEP2, HLA-B, HLX, HMGA2, HMGCR, HMGCS1, HNRNPDL, HNRNPL, HNRNPUL1, HOMER1, HOMER3, HOXA1, HOXB2, HOXC6, HPS4, HPS6, HRCT1, HROB, HSF2, HSPA1A, HSPA1B, HSPA4L, HSPBP1, HSPG2, HTR1B, HTR1D, HTRA2, HYOU1, ID1, ID4, IDH3G, IDUA, IER2, IER5, IFIT2, IFNE, IFNGR2, IFRD1, IGDCC4, IGFBP3, IGSF8, IKBKE, IKZF2, IKZF5, IL15, IL18, IL18BP, IL1B, IL33R, IL6, IL7R, ILF3, INAFM1, INCENP, ING1, ING2, ING3, INHBA, INO80D, INO80E, INPP4B, INPP5D, INPPL1, INSIG1, INSM2, INTS1, INTS5, INTS6, IPMK, IPO4, IQCC, IRAK2, IRF2BP1, IRGM, IRS1, ISL1, ISOC2, ITGA3, ITGA5, ITPA, ITPRID2, ITPRIPL2, IVNS1ABP, JAG1, JMJD1C, JMJD4, JOSD2, JPH1, JRKL, JUN, KANSL2, KAT2A, KAT5, KAT7, KAT8, KATNB1, KATNIP, KBTBD2, KBTBD6, KBTBD7, KBTBD8, KCND3, KCNE4, KCNH1, KCNJ2, KCNJ8, KCNN2, KCNS1, KCTD8, KDM3A, KDM5B, KDM6A, KDM6B, KDR, KDSR, KHDC1, KHNYN, KIAA0825, KIAA1217, KIAA1586, KIAA1958, KICS2, KIF13B, KIF18B, KIFC1, KIFC3, KIRREL1, KIRREL3, KISS1, KITLG, KLC2, KLC3, KLF14, KLF2, KLF5, KLF6, KLHDC4, KLHL15, KLHL22, KLHL28, KLHL36, KLHL42, KLHL6, KLHL9, KMT2A, KMT2E, KRI1, KRT34, KRT5, KRT84, KRTAP1-5, KRTCAP3, KTI12, KXD1, L1CAM, LACTB, LAMB2, LAMTOR2, LARP6, LASP1, LAYN, LCA5, LCMT2, LDLR, LDLRAD4, LDOC1, LEMD3, LENG8, LHPP, LHX9, LIG1, LIG3, LIG4, LIMD2, LIMK2, LIMS2, LIN54, LIPE, LIPT2, LIX1L, LLGL1, LMF2, LMNA, LMNB2, LMO4, LMO7, LOC728392, LONP1, LOXL2, LPAR6, LPCAT4, LPIN2, LRATD2, LRCH4, LRIF1, LRIG3, LRP1, LRRC4C, LRRC8C, LRRCC1, LRRK1, LRRTM2, LRSAM1, LRTM3, LSAMP, LSM10, LSM14B, LTB4R2, LTBP4, LUC7L, LURAP1L, LUZP1, LYPD1, LYPD6, LYPLA2, LYSMD1, LYSMD3, LZTR1, MAB21L1, MAB21L2, MACF1, MACIR, MACROD1, MAD1L1, MAEA, MAGED1, MAGI3, MALT1, MAMDC4, MAMSTR, MAN1B1, MAN2B1, MAN2C1, MANBA, MAP1A, MAP1LC3A, MAP1S, MAP2K3, MAP3K1, MAP3K10, MAP3K12, MAP3K6, MAP4K2, MAPK12, MAPRE3, MARK2, MARVELD3, MAST2, MAST4, MAU2, MAZ, MBD3, MBIP, MBLAC2, MBOAT7, MC4R, MCAT, MCL1, MCM7, MCM9, MCOLN1, MCPH1, MCRS1, MDM2, MECOM, MED12, MED12L, MED15, MED16, MED17, MED22, MED30, MED7, MEGF6, MEGF8, MEN1, MEOX2, MEPCE, MEST, MEX3B, MEX3C, MFHAS1, MGA, MGP, MGRN1, MIB2, MICA, MICOS13, MICU3, MIER1, MIER2, MIIP, MIMS1, MINK1, MIS12, MKX, MLF2, MLX, MLYCD, MMP12, MMP19, MMP3, MMS19, MOGS, MOK, MON1B, MORN1, MOSPD2, MOV10, MPND, MPP3, MPP7, MPST, MRC2, MRM1, MROH1, MRPL2, MRPL23, MRPL28, MRPL4, MRPL41, MRPL53, MRPS12, MRTFA, MSANTD3, MSANTD4, MSC, MSL2, MSLN, MSMO1, MSTO1, MTA1, MTAP, MTCH1, MTFP1, MTG1, MTLN, MTMR11, MTMR4, MTO1, MTX1, MUL1, MUS81, MUTYH, MVD, MVK, MVP, MYBBP1A, MYCT1, MYH2, MYH7B, MYL9, MYLIP, MYO19, MYO1C, MYOCD, MYORG, MYPOP, MZF1, MZT2A, MZT2B, N4BP1, NAA10, NAA38, NAA40, NAA60, NAB1, NABP1, NADK, NADK2, NAGK, NAGLU, NAGPA, NAP1L3, NAP1L5, NAPA, NAPEPLD, NAT10, NAT14, NAV3, NBPF15, NCAPH2, NCDN, NCKAP5L, NCLN, NCOA7, NDEL1, NDNF, NDOR1, NDST2, NDUFA11, NDUFA13, NDUFA3, NDUFAF3, NDUFB11, NDUFB7, NDUFS7, NECTIN3, NECTIN4, NEDD1, NELFB, NEURL4, NF2, NFATC4, NFE2L2, NFIC, NFKB1, NFKBIL1, NFKBIZ, NFRKB, NFXL1, NFYA, NFYC, NIPAL1, NIPAL4, NIT1, NLE1, NLK, NLRC5, NLRP1, NLRP10, NMD3, NME2, NME4, NOB1, NOC4L, NOCT, NOG, NONO, NOP53, NOSIP, NOX5, NPAS1, NPAT, NPRL3, NR1H2, NR2C2AP, NR2F1, NR2F2, NR4A2, NRBF2, NRDE2, NRG1, NRM, NRSN2, NT5C, NT5DC2, NTF4, NUAK2, NUDT11, NUDT18, NUDT22, NUP153, NUP62CL, NYNRIN, OBSL1, OCLN, ODAPH, OGDH, OLFML2B, OLR1, OPA3, ORAI2, OSBP, OSBPL5, OSGIN2, OSR1, OTUD1, OVCA2, OXLD1, OXTR, P2RX4, P2RY1, P3H1, P3H3, P4HB, P4HTM, PABIR1, PABPC1L, PABPC4L, PACS1, PACS2, PAFAH1B3, PAGR1, PAK3, PALB2, PALM2AKAP2, PANK1, PAPOLG, PAPPA, PARD6A, PARP16, PARP8, PARVB, PATZ1, PAWR, PBX2, PC, PCBD1, PCBP4, PCDH10, PCDH18, PCDH9, PCDHGA10, PCDHGA9, PCDHGB3, PCDHGB5, PCDHGB7, PCDHGC5, PCGF2, PCIF1, PCLO, PCNX3, PCOLCE, PCSK9, PDCD1LG2, PDCD7, PDE1B, PDE4B, PDE4D, PDE4DIP, PDE6A, PDF, PDIK1L, PDLIM7, PEA15, PEG10, PELI3, PELP1, PEPD, PEX1, PEX12, PEX16, PEX5, PEX6, PFAS, PFKL, PGAP1, PGAP2, PGBD1, PGBD4, PGGHG, PGLS, PGM2L1, PHETA2, PHF1, PHF12, PHF13, PHF23, PHF3, PHLDA1, PHLPP1, PHPT1, PHYKPL, PI4KA, PIAS1, PIAS4, PICK1, PID1, PIDD1, PIGO, PIGQ, PIGT, PIK3CA, PIK3CD, PIK3CG, PIK3R1, PIK3R4, PILRB, PIN1, PIP4P1, PIP4P2, PISD, PITX2, PKN3, PLAG1, PLAUR, PLBD2, PLCXD2, PLD3, PLEKHG1, PLEKHG4, PLEKHH3, PLEKHJ1, PLEKHM1, PLEKHM2, PLK2, PLOD3, PLPP3, PLPP4, PLPP6, PLPPR2, PLTP, PLXNB2, PMS1, PNKP, PNP, PNPLA6, PNPLA8, PNPO, PNRC1, POC5, POFUT4, POGZ, POLD1, POLD2, POLG, POLL, POLM, POLR1A, POLR1H, POLR2I, POLR3D, POLR3E, POLR3H, POM121, POM121C, POMGNT2, POMT2, POSTN, POU4F1, PPDPF, PPFIBP2, PPIL2, PPM1D, PPOX, PPP1R12C, PPP1R15A, PPP1R15B, PPP1R16A, PPP1R35, PPP2R3B, PPP2R5B, PPRC1, PRADC1, PRAF2, PRAG1, PRDM4, PRDM8, PREX1, PRICKLE1, PRKAA2, PRKAB1, PRKAR1B, PRKCSH, PRMT2IP, PROSER3, PRPF40B, PRPF8, PRR12, PRR14, PRR14L, PRR15, PRR22, PRRC2A, PRRC2B, PRRG1, PRSS35, PRX, PSAP, PTBP1, PTCH1, PTCHD4, PTEN, PTGER4, PTGES2, PTGS2, PTHLH, PTOV1, PTPN12, PTPN21, PTPN23, PTPRC, PTX3, PUF60, PUM3, PURG, PWP2, PYCR1, PYCR2, PYCR3, PYGO2, QRFPR, QSOX1, QTRT1, R3HDM4, RAB11B, RAB23, RAB27B, RAB30, RAB33B, RAB9A, RABAC1, RABEP2, RABGGTA, RAD23A, RAD51D, RANBP10, RANBP3, RANGAP1, RAP2B, RAPGEF2, RARG, RASA1, RASA4, RASGEF1B, RASSF9, RAVER1, RBCK1, RBM10, RBM14, RBM15B, RBM19, RBM23, RBMXL1, RCAN1, RCL1, RCN3, RECQL4, RECQL5, REL, RELA, RELB, RELL2, RESF1, REST, RETREG3, REXO1, RFX1, RFX7, RGMA, RGMB, RGS2, RGS20, RGS4, RGS5, RHBDD2, RHBDD3, RHBDF1, RHCE, RHOBTB1, RHOBTB2, RHOG, RHOJ, RICTOR, RIMKLB, RIN2, RIOK2, RIPK2, RLIG1, RMND5B, RNASE7, RNASEH2A, RNASEH2C, RND3, RNF111, RNF122, RNF123, RNF139, RNF144B, RNF145, RNF146, RNF166, RNF169, RNF182, RNF187, RNF217, RNF25, RNF26, RNF38, RNF41, RNF43, RNH1, RNMT, RNPEPL1, ROBO3, RPAP1, RPL13, RPL18A, RPL8, RPLP1, RPRD2, RPS14, RPS19BP1, RPS6KA4, RPTOR, RPUSD3, RRAD, RRP1, RRP12, RRP7A, RRP8, RSBN1, RSBN1L, RSF1, RSRC2, RSRP1, RTKN, RTKN2, RTL5, RTL8C, RTN1, RTN4, RTTN, RUBCN, RUNDC1, RUNX1, RUNX1T1, RUNX2, RUSF1, RXYLT1, S1PR1, SAC3D1, SACK1H, SACS, SALL2, SAMD1, SAMD4B, SAMD9, SAMTOR, SAP30, SARS2, SART1, SASH1, SAV1, SC5D, SCAF1, SCAMP2, SCAMP3, SCAND1, SCAND3, SCAP, SCARF2, SCN2B, SCRIB, SCRN2, SCUBE3, SCYL3, SDF2L1, SDF4, SDK1, SDR39U1, SELENOM, SELENOW, SEMA3D, SEMA3E, SERAC1, SERP2, SERPINB2, SERPINB8, SERPINH1, SERTAD1, SERTAD3, SERTAD4, SESN1, SESN2, SETD1A, SETMAR, SF1, SF3A2, SFI1, SGF29, SGSH, SGSM2, SGSM3, SGTB, SH2B1, SH3BGRL2, SH3RF1, SH3RF2, SH3TC2, SHARPIN, SHISA3, SHKBP1, SHOC2, SHOX2, SHROOM1, SIAH1, SIGMAR1, SIM1, SIPA1L3, SIRT2, SIRT6, SIX5, SKIC2, SKP2, SLAIN2, SLC12A4, SLC16A9, SLC19A1, SLC19A2, SLC1A3, SLC22A17, SLC25A10, SLC25A11, SLC25A34, SLC25A35, SLC25A38, SLC25A6, SLC26A1, SLC27A4, SLC28A2, SLC2A3, SLC2A4RG, SLC32A1, SLC33A2, SLC35A2, SLC35A4, SLC35C1, SLC35E2B, SLC35G2, SLC37A4, SLC38A10, SLC38A2, SLC38A7, SLC39A1, SLC39A13, SLC39A5, SLC39A8, SLC3A2, SLC43A3, SLC4A3, SLC52A2, SLC60A2, SLC67A2, SLC75A1, SLFN11, SLFNL1, SLIT3, SLITRK1, SLITRK3, SLITRK5, SLITRK6, SLX4, SMAD1, SMAP2, SMARCB1, SMARCD1, SMG9, SMIM29, SMTN, SMURF1, SNAPC1, SNPH, SNRNP70, SNUPN, SNX16, SNX18, SNX27, SOCS2, SOCS6, SOX13, SOX4, SP4, SPACA6, SPATA31H1, SPDYE3, SPEG, SPHK2, SPICE1, SPIN3, SPINDOC, SPNS1, SPP1, SPPL2B, SPRED3, SPRN, SPRY2, SPTLC2, SQLE, SRA1, SRCAP, SRGAP2B, SRM, SSR4, SSTR1, ST8SIA1, ST8SIA4, STARD13, STARD4, STARD9, STAT2, STIM2, STK11IP, STK17B, STK25, STK36, STOML1, STPG3, STRN4, STX3, STX4, STX6, SUCO, SUOX, SVEP1, SYDE1, SYDE2, SYMPK, SYNC, SYNGR2, SYNJ1, SYVN1, SZT2, TAB1, TADA3, TAF10, TAF1A, TAF1C, TAF6, TAF6L, TAGLN, TAGLN2, TAGLN3, TAOK2, TARBP2, TBC1D10B, TBC1D16, TBC1D17, TBC1D22A, TBC1D22B, TBC1D25, TBCB, TBCC, TBCCD1, TBCD, TBL3, TBPL1, TBX18, TBX20, TCEAL2, TCEAL7, TCF25, TCHH, TCP11L1, TEAD4, TECPR2, TECTA, TEDC1, TENT5A, TENT5B, TENT5C, TEP1, TET2, TEX264, TFAP2A, TFAP4, TFE3, TFPI2, TGFB1, TGFB1I1, TGFB2, TGFBI, TGFBR2, TGIF1, THAP1, THAP8, THBS1, THNSL2, THOC5, THOC6, THSD1, THTPA, THUMPD2, TICRR, TIGAR, TIGD2, TIGD5, TIGD7, TIMM13, TIMM17B, TLCD5, TLE4, TLN1, TLNRD1, TLR4, TM4SF1, TMCC1, TMCC2, TMCO6, TMED3, TMED8, TMEFF2, TMEM100, TMEM101, TMEM108, TMEM11, TMEM130, TMEM134, TMEM141, TMEM147, TMEM161A, TMEM170B, TMEM175, TMEM177, TMEM185A, TMEM200A, TMEM205, TMEM214, TMEM217, TMEM222, TMEM39B, TMEM41A, TMEM47, TMEM60, TMEM63A, TMEM70, TMEM94, TMPRSS5, TMPRSS9, TMTC1, TMX4, TNC, TNF, TNFAIP6, TNFAIP8, TNFRSF11B, TNFRSF21, TNFSF18, TNFSF4, TNFSF9, TNRC6C, TOMM40, TOP3B, TOPORS, TOR2A, TOR3A, TOR4A, TOX, TP53I13, TP53I3, TP53INP1, TPGS1, TRAF2, TRAF7, TRAFD1, TRAM1L1, TRAP1, TRAPPC14, TRAPPC5, TRAPPC8, TREX1, TRIB1, TRIB2, TRIB3, TRIM21, TRIM27, TRIM28, TRIM3, TRIM38, TRIM39, TRIM41, TRIM45, TRIM56, TRIM59, TRIM68, TRIM71, TRIR, TRMT1, TRMT2A, TRNP1, TRO, TROAP, TRPV2, TSACC, TSC22D1, TSC22D2, TSHZ3, TSLP, TSPAN2, TSPAN4, TSPO, TSPYL2, TSPYL5, TST, TSTD2, TTC21B, TTC31, TTC39B, TTI2, TTLL4, TTPAL, TUBA1B, TUBB6, TUBG1, TUBG2, TUBGCP2, TUBGCP6, TUFT1, TUT1, TWIST1, TXNIP, TXNRD1, TXNRD2, TYK2, TYRO3, TYRP1, TYSND1, U2AF2, UAP1, UBA1, UBA7, UBAC2, UBASH3B, UBE2C, UBE2M, UBN2, UBXN1, UBXN11, UBXN6, UCK1, UCKL1, UCP2, UGCG, UNC45A, UNG, URB1, USF3, USP19, USP21, USP27X, USP38, USP42, USP43, USP51, USP53, USP54, UTP25, VAC14, VARS1, VASP, VCAM1, VEGFB, VEGFC, VGLL4, VIT, VKORC1, VLDLR, VMP1, VPS37C, VWA5A, VWDE, WDCP, WDFY2, WDR18, WDR24, WDR37, WDR4, WDR47, WDR62, WDR81, WDR83, WDR89, WDR90, WEE1, WHR1, WNK4, WRAP53, WRNIP1, WWP2, XDH, XPC, XRCC1, XRCC3, YARS2, YDJC, YIF1A, YIPF2, YIPF3, YJU2, YJU2B, YPEL4, ZBED11, ZBED5, ZBTB11, ZBTB12, ZBTB14, ZBTB17, ZBTB18, ZBTB2, ZBTB22, ZBTB3, ZBTB34, ZBTB39, ZBTB41, ZBTB45, ZBTB8B, ZC3H10, ZC3H13, ZC3H3, ZC3H4, ZCCHC18, ZDBF2, ZDHHC12, ZDHHC16, ZEB1, ZEB2, ZFAND5, ZFAT, ZFHX2, ZFHX4, ZFP28, ZFP30, ZFP36L1, ZFP41, ZFP64, ZFP82, ZFPL1, ZFPM2, ZFTA, ZFX, ZFYVE19, ZFYVE27, ZGPAT, ZIC1, ZIC5, ZKSCAN5, ZKSCAN7, ZKSCAN8, ZMAT1, ZMYM3, ZNF10, ZNF100, ZNF107, ZNF112, ZNF132, ZNF133, ZNF140, ZNF142, ZNF160, ZNF18, ZNF182, ZNF184, ZNF189, ZNF195, ZNF200, ZNF202, ZNF205, ZNF213, ZNF217, ZNF219, ZNF221, ZNF226, ZNF227, ZNF229, ZNF232, ZNF234, ZNF236, ZNF248, ZNF260, ZNF266, ZNF274, ZNF275, ZNF28, ZNF280B, ZNF280C, ZNF280D, ZNF281, ZNF283, ZNF300, ZNF319, ZNF322, ZNF324, ZNF324B, ZNF335, ZNF337, ZNF341, ZNF343, ZNF347, ZNF365, ZNF384, ZNF418, ZNF420, ZNF430, ZNF431, ZNF432, ZNF438, ZNF445, ZNF45, ZNF470, ZNF471, ZNF473, ZNF48, ZNF480, ZNF483, ZNF485, ZNF496, ZNF500, ZNF507, ZNF512B, ZNF513, ZNF514, ZNF516, ZNF518B, ZNF526, ZNF540, ZNF543, ZNF548, ZNF549, ZNF561, ZNF562, ZNF566, ZNF570, ZNF571, ZNF574, ZNF579, ZNF582, ZNF583, ZNF593, ZNF597, ZNF607, ZNF608, ZNF609, ZNF619, ZNF622, ZNF623, ZNF626, ZNF628, ZNF641, ZNF646, ZNF652, ZNF654, ZNF668, ZNF670, ZNF674, ZNF678, ZNF680, ZNF687, ZNF689, ZNF691, ZNF692, ZNF695, ZNF697, ZNF699, ZNF701, ZNF707, ZNF708, ZNF71, ZNF747, ZNF76, ZNF766, ZNF771, ZNF772, ZNF773, ZNF775, ZNF776, ZNF780B, ZNF784, ZNF785, ZNF79, ZNF791, ZNF8, ZNF80, ZNF804A, ZNF821, ZNF829, ZNF841, ZNF85, ZNF850, ZNF865, ZNF91, ZNFX1, ZNHIT2, ZSCAN22, ZSCAN25, ZSCAN26, ZSCAN31, ZSWIM4, ZSWIM8, ZXDB, ZYX

Column: pone.0095987.s002.xlsx-NERKI_E2_Regulated_Genes-Upregulated_with_Estrogen
Genes (958): A4GALT, AADAT, ABHD5, ABLIM3, ABTB2, ACADSB, ACER2, ACER3, ACKR3, ACOX1, ACSL1, ACSS1, ACTA1, ADAM9, ADAMTS15, ADAMTSL2, ADARB1, ADGRG1, ADGRG5, ADM2, ADORA1, ADORA2A, ADRA2B, ADRA2C, AFAP1L1, AFF1, AGAP3, AGPAT2, AGPAT4, AHDC1, AHNAK2, AIF1L, AIG1, AKAP8, AKNA, ALAS1, ALDH1A3, ALDH3A2, ALKBH5, ALPG, ALPP, ALX4, AMMECR1, AMOTL1, AMOTL2, AMPD3, ANGPTL2, ANGPTL4, ANKRD1, ANKRD13A, ANKRD33B, ANKRD63, ANKZF1, ANPEP, ANXA2R, ANXA9, APLN, APOL6, AQP1, AQP3, ARC, ARF6, ARHGAP40, ARHGEF10L, ARID4A, ARID5A, ARL4C, ARMC7, ARRB1, ARRDC2, ARSI, ASAP2, ASB2, ASIC1, ASPH, ASPNAT, ATG16L1, ATOH8, ATP13A3, ATP2A3, ATP2B4, AVPI1, B2M, B3GNT5, B3GNT7, B4GALT1, BAG1, BAG3, BAG5, BAHCC1, BAIAP2, BAIAP3, BCAR1, BCL2L11, BCL3, BCL7A, BCL9L, BCOR, BEGAIN, BHLHE40, BIK, BIN1, BLOC1S2, BMAL1, BMF, BMP6, BMP8A, BMP8B, BMPR1A, BNIP3L, BRD1, BRD3, BRD3OS, BRWD1, C14orf132, C1QTNF1, C2CD2, C2CD4A, C3, C6orf132, C9orf78, CA12, CABLES1, CABLES2, CABP7, CACNA1G, CACNA1I, CALM1, CALM2, CALU, CAMK2N1, CAMKK1, CAMSAP1, CAPN2, CAPN5, CARD10, CARD9, CARHSP1, CASKIN2, CASP3, CASTOR1, CASZ1, CBFA2T3, CBX4, CCDC136, CCDC85C, CCDC88B, CCDC88C, CCN4, CCND1, CCNE1, CCSAP, CD109, CD248, CD59, CD82, CD9, CDC34, CDC42EP4, CDK5R1, CDKN1C, CDKN2AIP, CDR2L, CDV3, CDX1, CEBPA, CEBPB, CEBPG, CERK, CFAP184, CHAC1, CHKA, CHRM4, CHRNA3, CHRND, CHST1, CHST15, CHST2, CHST8, CHSY1, CILP2, CKB, CLCF1, CLCN2, CLDN4, CLIC4, CLK4, CMKLR1, CNNM4, COA8, COL6A3, COMP, COX16, CPT1A, CPZ, CRACR2B, CRAMP1, CRB2, CREB3L3, CRISPLD2, CRKL, CRYBG2, CSDE1, CSF1, CUEDC1, CX3CL1, CXCL14, CXXC5, CYGB, CYP1A1, CYP26B1, CYTH1, CYTH4, DAB2IP, DAGLA, DCUN1D2, DDX17, DENND2A, DENND3, DEPP1, DGKD, DGKE, DHRS3, DIPK1B, DLK2, DLL1, DLL4, DLX1, DLX3, DLX5, DLX6, DNAJC18, DNMBP, DOK4, DOK7, DUSP2, DUSP7, DVL1, EBF2, EBF3, ECE1, EDN2, EEF1AKMT2, EEIG1, EEPD1, EFNA2, EFNA3, EFNB1, EGR3, EHD1, EIF4H, ELF1, ELF3, ELF4, ELFN1, ELFN2, ELL, ELOVL6, EMP1, EMX1, ENAH, ENDOD1, EPAS1, EPHA2, EPHA4, EPHB3, ERCC6, ERRFI1, ETS2, EVPL, F12, FAHD1, FAM167A, FAM177A1, FAM222A, FAM43A, FAM43B, FAM78A, FBXO31, FGF18, FGF19, FGF4, FGFR3, FHDC1, FJX1, FKBP5, FLVCR2, FNDC11, FOSL2, FOXC2, FOXD2, FOXJ1, FOXK1, FOXL1, FOXL2, FOXO1, FOXP4, FOXS1, FRMD8, FUNDC2, FUT7, GADD45B, GAL3ST1, GALNT1, GALNT7, GATA2, GATA5, GDF7, GDPD5, GFPT2, GIPC3, GLTP, GLUD1, GNG10, GNG12, GPD1L, GPER1, GPR132, GPR153, GPR179, GPR20, GPRC5C, GPRIN2, GRHL1, GRM2, GRPEL1, GSKIP, GTF2H5, GYPC, HAP1, HAPLN4, HASPIN, HBA1, HCN4, HEG1, HERC5, HES1, HES6, HIC1, HIF1A, HMOX1, HOXA10, HOXA11, HOXA5, HOXA6, HOXA9, HOXD10, HOXD13, HOXD8, HOXD9, HPCAL1, HR, HRH3, HS6ST1, HSD11B2, HSPB7, HSPB8, ICAM1, ICAM5, ICOSLG, IDH1, IER5L, IFFO1, IFFO2, IGDCC3, IGFBP4, IHH, IL12A, IL16, IL17RB, IL4R, IL6R, INHBB, INSYN1, INSYN2B, IP6K3, IQCE, IQSEC1, IQSEC3, IRF1, IRF2, IRF2BPL, IRF4, IRS2, IRX2, IRX4, ISG20, ISL2, ISLR2, ITGA1, ITGB5, ITPK1, ITPKB, ITPRIP, IVL, JADE2, JAG2, JAK1, KANK2, KBTBD11, KCNC1, KCNF1, KCNH2, KCNJ12, KCNK13, KCNK3, KCNK6, KCNMA1, KCNS3, KHK, KIAA0513, KIF1A, KIF21A, KIF21B, KIF26A, KIF3C, KLF10, KLF13, KLF3, KLF4, KLF9, KLHDC8B, KLHL21, KLHL25, KLHL26, KRT13, KSR1, LBH, LFNG, LGALS3, LGI3, LHFPL2, LHX1, LHX2, LHX6, LMO2, LOXL4, LPCAT1, LPCAT2, LPGAT1, LPIN1, LRIG1, LRP11, LRP8, LRRC15, LRRC32, LRRC58, LRRFIP1, LTF, LZTS1, LZTS2, MAFA, MAFB, MAP1LC3B, MAP6D1, MAPKAPK2, MAT2A, MATCAP1, MATN3, MATR3, MBD4, MBP, MCFD2, MDGA1, MEDAG, MEGF9, METRNL, MFNG, MGARP, MGAT3, MIDEAS, MIDN, MIEF1, MIEF2, MINAR1, MINDY1, MKNK2, MKRN1, MLXIP, MMP15, MMRN2, MN1, MORF4L1, MPC1, MPRIP, MRAS, MRGPRF, MRPL22, MRPS17, MSL1, MSX1, MT1A, MT1E, MT1X, MT2A, MTHFR, MTMR10, MTSS2, MTURN, MXD3, MYBL1, MYBPC2, MYCN, MYH7, MYOZ3, MYRF, N4BP3, NAA35, NACC2, NANOS1, NAP1L1, NATD1, NCOR2, NDRG1, NDST1, NDUFB1, NDUFB3, NECTIN1, NEK6, NET1, NFATC1, NFATC3, NFE2L3, NFKBIA, NFKBIE, NGF, NGFR, NHERF1, NHERF2, NINJ1, NIPAL3, NKD1, NKPD1, NKX3-1, NOL4L, NOL9, NOP14, NOS2, NOTCH1, NOTUM, NPPC, NPR2, NPR3, NPTX1, NPTX2, NPTXR, NR2F6, NR5A1, NRARP, NRG2, NRP2, NSDHL, NSG1, NT5C1A, NT5DC3, NTRK1, NUAK1, NUDT16L1, NXPH3, NYAP1, OAT, OIP5, OPRL1, ORC6, OSBPL2, OSBPL3, OSR2, OVOL1, OXCT2, P2RY2, P2RY6, PADI2, PAK6, PANX1, PASK, PCDH1, PCGF5, PCK1, PCYOX1, PDE2A, PDGFA, PDGFB, PDK1, PDLIM4, PDXK, PDXP, PER2, PFKFB3, PFKFB4, PGF, PHC2, PHETA1, PHLDA2, PIK3R3, PIK3R5, PIKFYVE, PIM1, PIM3, PIP5K1C, PITPNA, PITX1, PITX3, PKDCC, PLA2G15, PLAU, PLCB2, PLCXD1, PLD6, PLEKHA2, PLEKHA7, PLEKHB2, PLEKHO2, PLIN5, PLK5, PLXNA2, PLXND1, PMP22, PNPLA2, PNPLA3, PODXL, POGK, POGLUT2, POLR2A, POP1, PPARA, PPARGC1B, PPIF, PPP1R12B, PPP1R13B, PPP1R2, PPP1R27, PPP1R3C, PPP1R3G, PPP1R9B, PPP3CC, PRIMA1, PRKAG2, PRKCD, PRR35, PRR5, PRR5L, PRXL2B, PSAPL1, PSMA3, PTGES, PTGR3, PTMA, PTP4A2, PTPN1, PTTG1IP, PVALEF, PWWP2A, PWWP2B, PXK, PXYLP1, RAB11FIP1, RAB11FIP2, RAB20, RAB31, RAB36, RAB40C, RAD9A, RAI1, RALB, RALGDS, RARA, RASA2, RASA3, RASD1, RASD2, RASSF2, RASSF3, RASSF4, RASSF5, RCOR1, RCOR3, RELT, RET, RFLNB, RGS10, RGS19, RGS3, RHBDL3, RHOA, RHOB, RHOBTB3, RHOQ, RHOU, RHOV, RHPN2, RIN1, RIPK4, RNF141, RNF19B, RNF44, RPL23A, RPL27A, RPL7, RPS7, RPS8, RREB1, RRM2, RRP1B, RTL10, RTN4R, RTN4RL1, RUNX3, RWDD4, RXRA, S1PR3, SACK1G, SAP30L, SAPCD2, SATB2, SBK1, SCD, SCN5A, SCNN1A, SDC1, SDC3, SDC4, SEC14L2, SEMA3F, SEMA3G, SEMA4C, SEMA4D, SEMA5B, SEMA6B, SEMA7A, SERBP1, SERPINA1, SERPINB9, SFRP1, SH2D3C, SH2D5, SH3BP1, SH3BP2, SH3PXD2A, SH3TC1, SHB, SHISA2, SHISAL1, SHOX, SIK1, SIRT7, SIX1, SIX2, SKI, SLBP, SLC10A3, SLC12A8, SLC17A7, SLC22A4, SLC22A5, SLC25A1, SLC25A12, SLC25A22, SLC25A42, SLC26A6, SLC2A1, SLC2A11, SLC30A1, SLC34A2, SLC38A3, SLC39A14, SLC43A2, SLC44A1, SLC45A4, SLC4A11, SLC5A10, SLC6A6, SLC6A8, SLC7A5, SLC7A6, SLC9A1, SLCO4A1, SMAD3, SMAD7, SMIM3, SMTNL2, SNAI1, SNAI2, SNN, SNRPD1, SNRPF, SNRPG, SNX33, SOCS1, SOCS3, SOX11, SOX18, SOX7, SOX8, SP100, SPACDR, SPATA13, SPATA2L, SPNS2, SPOCD1, SPON2, SPRED2, SPSB1, SPTBN1, SRRM3, SRSF1, SRSF8, SS18L2, SSH1, SSTR5, ST3GAL1, STAB1, STAC2, STARD10, STARD5, STC1, STK11, STK24, STX1A, SUSD2, SUSD6, SYNE3, SYNGR1, SYNJ2, SYNM, SYT13, SYT7, TACC1, TACC2, TADA2B, TAL1, TAMALIN, TANGO2, TARS3, TAS1R1, TBC1D2, TBX1, TBX15, TBX2, TBX21, TBX5, TBXA2R, TCF7, TCF7L2, TEX2, TFAP2C, TFCP2L1, TFDP2, TFEB, TGFA, TGFBR3, TGM2, THBD, THBS2, TIFA, TIGD3, TIMM17A, TIMP2, TLE3, TLR9, TLX1, TMC6, TMEM120B, TMEM121, TMEM131L, TMEM50B, TMEM52, TMEM64, TMEM92, TMSB4X, TMT1B, TNFAIP2, TNFRSF11A, TNFRSF1A, TNFRSF1B, TNK2, TNS1, TOB1, TOB2, TOGARAM2, TOP2A, TPPP, TPRA1, TPRG1L, TPRKB, TPRN, TRIM11, TRIM25, TRIM47, TRIM62, TRIM63, TRIM7, TRIM8, TSC22D3, TSEN54, TSHZ1, TSKU, TSLIG1, TSPAN14, TTC7A, TUB, TUBA4A, TUBB1, TWIST2, TXNDC15, UAP1L1, UBA3, UBALD2, UBXN2A, UEVLD, ULBP1, ULK1, UPF1, UQCC5, UQCRH, USH1G, USP12, USP2, VASH1, VASN, VCPIP1, VEGFA, VEZF1, VSIR, VSX2, VXN, WBP4, WFIKKN2, WNT11, WNT4, WNT7B, WNT9A, XRCC5, YPEL2, YTHDF1, YWHAQ, ZBTB21, ZBTB38, ZBTB42, ZBTB46, ZBTB48, ZBTB7A, ZC3H12A, ZCCHC14, ZCCHC24, ZFP36, ZFP36L2, ZMIZ1, ZMYM5, ZMYND11, ZNF174, ZNF251, ZNF267, ZNF276, ZNF296, ZNF354B, ZNF395, ZNF441, ZNF469
